Paper: PMC4752512
Gene lists read by software from the paper's tables and supplementary files (Rummagene). Names were converted to human gene symbols, whatever the organism studied; row order is not kept.

Column: pone.0149050.s012.xlsx-Sheet1-Genename
Caption: their respective fold changes and p-values are included in the supplementary material (S3 and **S4**)  Differentially expressed genes (DEGs) with their respective log fold changes and p-values in PBMCs-derived macrophages activated with LPS (logFC ≥ |1|, p<0.01).(XLSX)  Click here for additional data file
Genes (1126): AAR2, ABCA1, ABCC1, ABCF1, ABCF2, ABHD10, ABHD5, ABI1, ABL2, ABTB2, ACADVL, ACO2, ACOD1, ACOX3, ACSL1, ACSL4, ACSL5, ACTR1A, ACVR1B, ACVRL1, ADA, ADAM17, ADAP1, ADGRG2, ADH5, ADM, ADORA2A, ADPRS, ADRM1, AGO2, AGPAT1, AGPS, AHR, AHSA1, AIFM2, AKAP13, AKR1A1, AKR1C2, AKT1, AKT2, AKT3, ALAS1, ALCAM, ALDH1B1, ALDOA, ALYREF, AMMECR1L, AMPD2, ANAPC15, ANKHD1, ANKLE2, ANKRD13A, ANKRD33B, ANKRD37, ANP32B, ANPEP, ANXA7, AP1B1, AP1S1, AP1S3, AP2M1, AP3S1, APBB1IP, APH1A, APOE, APOL1, APOL2, APOL3, APOO, ARF6, ARFGAP2, ARHGAP18, ARHGAP24, ARHGAP26, ARHGDIA, ARID5B, ARIH2, ARK2N, ARL2BP, ARL6IP4, ARL8A, ARMC9, ARPC4, ARRDC3, ASAP2, ATF1, ATF3, ATF5, ATOX1, ATP23, ATP5MG, ATXN7, ATXN7L1, AUP1, B3GNT5, B4GALT1, BAALC, BACC1, BACH1, BAIAP2L1, BAK1, BANF1, BASP1, BATF, BAZ1A, BAZ2A, BCKDK, BCL2, BCL2A1, BCL3, BCL7B, BCL7C, BECN1, BET1L, BID, BIRC2, BLZF1, BMAL2, BMP6, BNIP3, BTG2, BTG3, BUB3, BUD23, BZW2, C1QTNF1, C1orf122, C1orf162, C1orf174, C22orf42, C5orf15, CA2, CANT1, CAPN1, CARD19, CARS2, CASP7, CCDC124, CCDC50, CCDC59, CCL1, CCL2, CCL20, CCL23, CCL3, CCL4, CCL5, CCND1, CCNJ, CCR2, CCR7, CCT3, CCT5, CCT7, CD226, CD274, CD2BP2, CD38, CD40, CD48, CD59, CD80, CD82, CD83, CDC123, CDC26, CDC37, CDC42SE1, CDC42SE2, CDK4, CDK6, CDK8, CDK9, CDKN2A, CEBPD, CELF1, CEP20, CERS4, CERS5, CFB, CFLAR, CHFR, CHMP1A, CHMP2A, CHMP5, CHMP6, CHN2, CHRAC1, CHST2, CIAO2B, CIAPIN1, CIRBP, CKB, CKLF, CLCF1, CLEC4D, CLEC4E, CLIC1, CLIP4, CLK3, CLP1, CLTB, CLUH, CNDP2, CNP, COIL, COMMD1, COPE, COQ10B, CORO1B, COXFA4L3, CPNE8, CREB1, CRIM1, CRIP1, CRTC2, CS, CSF1R, CSF2, CSK, CSNK1D, CSNK2B, CSRNP1, CTSD, CUL1, CXCL1, CXCL2, CXCL3, CXCL5, CXCL8, CXCR4, CXorf38, CYB5A, CYB5B, CYB5R3, CYBA, CYBC1, CYC1, CYLD, CYP27B1, CYP7B1, CYREN, CYRIB, CYTH2, CZIB, DAXX, DCLRE1C, DCP1A, DCUN1D3, DDOST, DDX21, DDX23, DDX39B, DDX3Y, DDX47, DDX56, DEGS1, DENND4C, DENND5A, DESI1, DEXI, DGAT1, DGKH, DGUOK, DHX16, DHX30, DHX8, DIP2B, DIRAS2, DNAJA1, DNAJB1, DNAJB5, DNAJB6, DNAJC14, DNAJC8, DNPEP, DNTTIP1, DNTTIP2, DOCK4, DOT1L, DPAGT1, DPF2, DPM1, DPP7, DPYSL2, DPYSL3, DRAP1, DSE, DTX3L, DUS1L, DUSP1, DUSP10, DUSP5, DVL3, DYNC1H1, DYNC1I2, DYNC1LI2, E2F4, EBF1, EBI3, ECE1, ECM1, EDEM1, EDF1, EFHD2, EHD1, EIF2B4, EIF2S3, EIF3B, EIF3D, EIF3F, EIF3G, EIF3J, EIF3K, EIF3M, EIF4E2, EIF4H, EIF5, EIF6, ELAC2, ELF4, ELK1, ELOA, ELOVL1, ELOVL7, ELP5, EMC2, EMILIN2, EMP3, EOLA1, EPB41, EPB41L3, EPM2AIP1, EPOP, ERAL1, ETS2, ETV3, EXOSC2, EZH2, FADS3, FAF2, FAM117B, FAM124A, FAM20A, FAXDC2, FBL, FBXO42, FBXO6, FDPS, FERMT2, FGD5, FGD6, FH, FKBP5, FMN1, FMNL1, FMNL3, FNBP1, FNDC3B, FOS, FOSL2, FSCN1, FUS, FXR2, G0S2, G6PC3, GALNT11, GBP1, GBP2, GBP3, GCH1, GCLM, GET3, GFPT2, GJB2, GLA, GLRX, GLTP, GMEB1, GNA15, GNG2, GNG5, GOSR1, GP1BA, GPI, GPR132, GPR141, GPR34, GRAMD1A, GRAMD2B, GRPEL1, GSK3A, GTF2B, GTF2E1, GTF2F1, GUCD1, GYPC, GYS1, H2AC8, H3-3B, H3-5, HARS1, HAT1, HCAR2, HCK, HCLS1, HDAC1, HDAC3, HDGF, HDHD2, HEY1, HIF1A, HIP1, HIVEP2, HIVEP3, HK2, HLTF, HMOX1, HMOX2, HNRNPC, HRH1, HS3ST3B1, HSPA1A, HSPA1B, HSPA6, HYPK, ICAM1, ICOSLG, IDH3B, IDO1, IER3, IER5, IFI27L2, IFI35, IFNAR2, IFNGR1, IFNLR1, IGFBP4, IGFBP6, IGSF8, IKBKE, IL10RA, IL12B, IL15, IL15RA, IL18, IL1A, IL1B, IL1RN, IL23A, IL36G, IL4I1, IL6, IL6R, IL7R, INHBA, INTS9, IP6K1, IRAK2, IRF1, IRF2, IRF9, ISG20L2, ITGB5, ITGB8, ITPR3, ITPRIP, JAG1, JAK3, JMJD6, JUNB, KANK1, KARS1, KAT5, KCNN4, KCNRG, KCTD10, KCTD13, KDM3A, KDM5A, KDM6B, KEAP1, KHDRBS1, KIAA0040, KLC1, KLF4, KLF8, KLHL28, KLHL5, KPNA2, KTI12, KYAT3, KYNU, LAMB1, LAMTOR1, LARP4B, LAT, LDLRAP1, LHFPL6, LILRB1, LILRB2, LIMD1, LIMK2, LIN37, LITAF, LMNA, LRCH1, LRCH4, LRP12, LRP8, LRPAP1, LRRC32, LRRC41, LRRC8B, LSM4, LSS, LST1, LUC7L, LY75, LY96, LYN, LYPLA2, LYRM4, MACF1, MAD2L1BP, MAFB, MAMLD1, MAP1LC3A, MAP2K1, MAP2K2, MAP2K3, MAP3K2, MAP3K5, MAP3K8, MAP7D1, MAPK8, MAPKAPK2, MARCHF1, MARCKS, MARCKSL1, MB21D2, MBIP, MBNL2, MBOAT1, MCL1, MCMBP, MCOLN2, MCTP1, MDFIC, MEAF6, MED13L, MED15, MED27, MED31, MEPCE, MERTK, METTL1, METTL3, MFSD2A, MIMS1, MLH1, MLLT6, MMD, MMP19, MORF4L2, MPND, MPV17L2, MPZL1, MRPL14, MRPL28, MRPL39, MRPL47, MRPL49, MRPS11, MRPS24, MRPS6, MRTFB, MSC, MT1A, MT1M, MTCH1, MTF1, MTMR1, MTMR14, MTMR9, MTUS1, MUS81, MVD, MXD1, MYC, MYCBP, MYDGF, MYH9, MYO18A, MYO1B, MYO1C, MYO1G, N4BP1, N4BP2L1, NAMPT, NAV1, NBN, NBR1, NCAM1, NCAPH, NCK2, NCS1, NDP, NDST2, NDUFA9, NDUFB10, NDUFB3, NDUFB4, NDUFB8, NDUFV1, NECAP1, NECAP2, NECTIN2, NELFE, NEMP1, NFAT5, NFE2L3, NFKB1, NFKB2, NFKBIA, NFKBIB, NFKBIE, NFKBIZ, NIBAN1, NINJ1, NIP7, NIT2, NKIRAS2, NMI, NMT2, NOB1, NOC2L, NOCT, NOD2, NOP16, NOP2, NOTCH3, NPLOC4, NPTN, NR1H2, NR1H3, NR3C1, NRP2, NRROS, NSFL1C, NSMAF, NSMCE4A, NSUN3, NSUN5, NUB1, NUBP1, NUP62, NUP85, NUP93, NUTF2, NXF1, NXT2, OAZ2, OGFR, OGFRL1, OPTN, ORAI1, ORMDL2, OTUB1, P2RX7, P4HA2, PALLD, PANX1, PARP12, PARP14, PCCB, PCGF5, PCMTD1, PDE4B, PDE4DIP, PDGFB, PDK1, PDK3, PDLIM2, PDLIM5, PDP1, PDP2, PDZD8, PEAK1, PEDS1, PEF1, PELO, PER3, PFKP, PGK1, PGM1, PHACTR2, PHF11, PI3, PIGK, PIK3R5, PILRA, PIM2, PIP5K1A, PITPNB, PLAGL2, PLAT, PLAUR, PLEKHM3, PLIN3, PLK3, PLSCR1, PML, PNPLA1, PNPLA8, PNRC1, POC1B, POFUT4, POLDIP3, POLE3, POLR2E, POLR2H, POLR3C, POLR3D, PPARG, PPIF, PPP1R15A, PPP1R15B, PPP1R35, PPP2R1A, PPP2R3C, PPP3CA, PPP3CC, PPP4C, PPP4R1, PPTC7, PRCC, PRCP, PRDM1, PREX1, PRP4K, PRPF3, PRR13, PRRG4, PSD3, PSMA2, PSMA3, PSMA5, PSMA6, PSMB10, PSMB4, PSMB6, PSMC4, PSMD11, PSMD4, PSMD7, PSMD8, PSME1, PSME2, PSME3IP1, PSTPIP2, PTAFR, PTBP1, PTBP3, PTGER2, PTGER4, PTGES, PTGIR, PTGS2, PTPN1, PTPN2, PTPN22, PTPN7, PTPRJ, PUF60, PVR, PWP1, PXDC1, PXYLP1, PYM1, RAB11B, RAB33A, RAB34, RAB35, RAB5IF, RAB8B, RALY, RANBP10, RANBP3, RAP2C, RAPGEF2, RARA, RARRES1, RARS1, RASGRP1, RASL11A, RBBP4, RBCK1, RBM10, RBM22, RBM4, RBM47, RBM5, RBPJ, RC3H2, RCAN1, REL, RELA, RFFL, RFTN1, RFX5, RGS16, RHBDF2, RHOC, RHOG, RHOH, RHOQ, RILPL2, RIPK1, RIPK2, RIPK3, RIPOR2, RLF, RMC1, RNF114, RNF115, RNF125, RNF126, RNF144B, RNF169, RNF19A, RNF25, RNH1, RPL10, RPL23, RPL28, RPL3, RPL35, RPL37A, RPL9, RPRD2, RPS15, RPS16, RPS9, RRAS, RRAS2, RTCB, RTF1, RTL8A, RTL8C, RUNX1, S100A12, S100A8, S100A9, SAMD9L, SAMTOR, SASH3, SBDS, SCAND1, SCARF1, SCNM1, SDC4, SDF2, SDF4, SDHAF2, SEC14L2, SELENOO, SEMA4A, SEPHS1, SEPTIN11, SERPINB2, SERPINB9, SERPINE1, SERTAD2, SESN3, SESTD1, SETD7, SF3B2, SF3B3, SF3B4, SF3B5, SFPQ, SFR1, SGK3, SGPP2, SH3GL1, SHFL, SHTN1, SIGLEC7, SIGLEC9, SIK3, SIPA1L1, SIRPA, SIRPB1, SLAMF1, SLAMF6, SLAMF7, SLAMF8, SLC11A2, SLC15A3, SLC16A10, SLC16A3, SLC1A2, SLC20A1, SLC29A3, SLC2A1, SLC2A6, SLC31A2, SLC37A1, SLC39A1, SLC39A10, SLC39A14, SLC39A8, SLC41A2, SLC43A2, SLC46A3, SLC61A1, SLCO3A1, SLCO4A1, SMARCA5, SMARCB1, SNAI1, SNAP29, SNAPC1, SNN, SNRNP35, SNRPB, SNW1, SNX12, SNX17, SNX9, SOAT1, SOCS1, SOCS3, SOD2, SPATS2L, SPI1, SPRYD3, SQSTM1, SRC, SRF, SRGAP1, SRI, SRM, SRP68, SRPRB, SRSF2, SRSF3, SRXN1, SSTR2, SSU72, ST3GAL2, ST3GAL4, ST7, STAP2, STARD3, STARD3NL, STAT2, STAT3, STAT4, STAT5A, STAT5B, STK26, STK40, STOM, STOML2, STRN3, STX11, STX5, STX7, STXBP2, STYXL1, SUCNR1, SUSD6, SVIL, SZRD1, TAB3, TAOK3, TAP1, TAPBPL, TARBP2, TAX1BP3, TBC1D10A, TBC1D14, TBC1D2, TBC1D22B, TBC1D9, TBK1, TBL1X, TC2N, TCF7L2, TCP1, TDP2, TEN1, TERF2IP, TESK1, TGFBR1, TGFBR2, THEMIS2, THOC6, TIA1, TICAM1, TIMM10, TJP1, TJP2, TLCD3A, TLE4, TLR2, TLR5, TLR7, TM6SF1, TM9SF4, TMEM106A, TMEM109, TMEM140, TMEM150B, TMEM170A, TMEM39A, TMEM51, TMEM63B, TMX2, TNF, TNFAIP2, TNFAIP3, TNFAIP6, TNFRSF1B, TNFRSF21, TNFRSF4, TNFRSF9, TNFSF14, TNFSF15, TNFSF9, TNIK, TNIP1, TNIP2, TNIP3, TNS1, TOB1, TOMM34, TOMM5, TOP1, TP53INP2, TPRA1, TRA2A, TRAF1, TRAF3IP2, TRAF3IP3, TRAFD1, TRAPPC4, TRERF1, TRIM16, TRIM21, TRIM26, TRIP10, TRIR, TSLIG3A, TSPAN14, TSPAN31, TSPO, TSR1, TTC3, TTC38, TTI2, TTLL4, TUBA1C, TUBB, TUBB2A, TUBB3, TUG1, TYMP, U2AF2, UBA1, UBA6, UBE2A, UBE2D2, UBE2D3, UBE2H, UBE2N, UBE2Q1, UBE2Z, UBE3C, UBR4, UBXN6, UNC93B1, UQCC2, UROD, USF1, USP12, USP13, USP42, USP7, UTP18, UXS1, UXT, VASP, VAV1, VDR, VKORC1L1, VMA12, VPS4A, VPS72, VRK3, WASF2, WDR11, WDR73, WTAP, XPOT, XRCC6, YEATS2, YJU2, YRDC, YTHDF2, YWHAE, ZBTB17, ZBTB38, ZC3H12A, ZC3H12C, ZDHHC16, ZDHHC9, ZFX, ZMYND8, ZNF410, ZNF589, ZNF654, ZNHIT1, ZPR1

Column: pone.0149050.s010.xlsx-Human-Transcription_factor
Caption: predictions that have both the similarity scores ≥ 0.90 were considered for further analysis (**S2 Table**)  Predicted binding sites on human and mouse IRG1 promoter which have both the Core and Matrix similarity Scores ≥ 0.90 as given by MATCH™ algorithm.(XLSX)  Click here for additional data file
Genes (36): CEBPB, CEBPD, CEBPG, EGR1, EGR2, EGR3, ELF1, ETS1, ETS2, FOS, FOXO4, GATA3, IK, IRF1, IRF4, JUN, LEF1, MZF1, NFATC2, POU2F1, POU4F1, RARA, RARG, RUNX1, SOX4, SP1, SPI1, STAT3, STAT4, STAT6, TAL1, TBP, TCF12, TCF3, VDR, YY1

Column: pone.0149050.s010.xlsx-Mouse-Transcription_factor
Genes (22): BACH2, CEBPB, CEBPD, ELF1, ETS2, FOS, GATA3, IK, IRF1, IRF2, IRF4, JUN, JUNB, JUND, LEF1, MZF1, NFATC2, PRDM1, RARA, RARG, RXRA, SOX4
